Paper: PMC10893644
Source: Rummagene, which extracts columns of genes from supplementary tables. Genes are given as human symbols even where the study used another organism, and not in the table's order.

Column: 12917_2024_3926_MOESM4_ESM.xlsx-DEMs-Table_S4_The_summary_of_DEMs_DECs_and_DEmirs_of_yaks
Genes (838): RNF208, CDK5, CHRNA1, PPIP5K1, CCDC71L, STAT5A, LMOD2, SRSF5, SYT3, NINJ1, TULP3, SERPINF1, ZNF746, ASS1, CNRIP1, LRRC72, FMO1, HOGA1, ANGPT1, PSMD10, CLCF1, HR, KIF7, CRHR1, TLX1, ERRFI1, SERHL2, ALPL, CD8B, NMNAT2, PLEKHG4, STEAP1, PAK6, FAM217B, SLC26A11, AMHR2, GATA3, BACH2, FGFR4, PGM2L1, CACNA1D, MCTP1, LPAR3, TPPP2, ZNF414, PDE9A, OTUB2, GPT, SPON1, DMTN, FNDC1, DAGLA, SORD, FAH, ENTPD2, DIO2, PRR13, KCNB1, DPY19L3, ADAMTSL2, NDRG2, COL21A1, MAML1, MCRIP2, PATZ1, SUV39H1, SKI, RTN4IP1, EID2, IRF6, APC2, MTMR14, EXO5, RGS19, GADL1, REEP1, PGK1, UAP1L1, TMEM91, DLGAP5, NTN3, KLHL29, CMKLR1, SORCS2, POPDC2, DPT, KCNC1, SOCS2, FAM13A, CCRL2, ARMC9, CARNS1, MDFI, PCK2, CPED1, MTURN, RNFT2, FKBP14, TIGD4, CCNC, PROCA1, RILPL1, ACSL4, CPB1, PEMT, DLK1, CACNA1H, GADD45B, FIGNL1, ARMC2, TNFSF18, USP50, TTC9, CCDC9, G3BP2, NMI, XDH, UNC80, IQGAP3, TMEM53, ATP2B2, DRC11L, RBBP8, FHDC1, MKRN2OS, MSMO1, RPL37A, POLE, GSDMB, ARL14EPL, TWF1, TAGLN3, ABL1, RXRG, DDI2, PCDHAC2, SLC6A16, PHF8, TMSB10, GUSB, CATSPERB, KCTD11, B9D2, ANKRD13B, CHN1, ITIH1, CLEC1A, NLGN2, LCMT2, RND2, FN3K, SLC4A7, FOXS1, JCHAIN, ME3, TMEM51, F10, BCAR3, DHRS7C, GCGR, FBXL3, COL1A2, CD320, MYOG, ZSWIM4, MKS1, AMPD3, CDC26, STRIP2, PLXDC1, B3GALNT1, BEND3, PIK3R1, XPNPEP3, PPP1R3C, HSD11B1L, ZBP1, FAM13C, TRPM1, PTPA, CCDC159, SNX7, BTG2, FAM76B, SPARC, GPR37, NMB, HSDL1, CDKL4, LOXL2, RHOF, KIF25, SAMD13, RSPO3, SYT12, HSPA6, EIF4EBP1, ANKS4B, PDE4B, MS4A2, NR4A3, ZIC3, RSPH14, SLC45A3, GBX1, FANCD2, TMEM119, TRIM36, CCDC121, RAB2A, PIP4P2, DDC, PABPN1L, TTC23, SLCO3A1, N4BP2L1, TRIM16, EBPL, AP5S1, ANTKMT, FNDC5, RAB3A, PLPP2, CYSLTR2, ST3GAL6, CLSTN2, PRND, SLC26A1, PMM1, DHDH, NIPA1, SLC9A7, MRTFA, PNRC1, SELENOW, SLC9A2, TMEM86A, CES4A, PIEZO2, CCDC80, CITED1, REV3L, ODAD1, SLC39A14, TMEM59L, MPND, CIDEC, SPSB2, CHAC1, FOSL2, LSMEM2, TG, MAX, SDS, SLC37A4, PTN, ATP7A, RASGRP1, ZNF316, KIF1A, SPAG8, PLPPR2, NFE2L2, PCLAF, E2F1, TP53INP2, SIX2, NCR3LG1, ABCA2, XIRP2, RTN4RL1, CISD1, CARNMT1, CCL19, MMACHC, NPM3, ESR2, SNAPC2, RFX5, NAMPT, PREPL, GPCPD1, COL4A1, CLTRN, SGCG, KIF6, ATXN7L2, COL3A1, PGBD1, UNC5A, SRSF12, NTF4, TENT5C, SLC35B4, ADAM12, MAMSTR, FMO2, ABHD11, TMEM266, SLC4A4, SFRP1, RNLS, GZMM, CEP135, HOXD11, PDLIM7, ADSS1, CENPE, C1QTNF3, CIITA, SLC46A3, KCNG1, MMP15, RPP38, SEL1L3, CIB2, USP54, MAFK, SPON2, COL6A6, POSTN, GAMT, MYF6, OLFM1, TM4SF18, FGD6, CASQ1, RFFL, DNHD1, SLC35D4, TRDMT1, HPCAL4, KLF15, PLIN1, FKBP10, HDAC4, RBM3, RBP4, CDKN1B, CA3, TLR4, SEMA6C, CACNA2D2, CECR2, WDR72, FZD2, CCNG2, NFATC4, GPRIN3, GPI, SHROOM2, PRKRA, PCMTD2, GSTA4, CKAP2, ASPM, HIF3A, ARMC6, CENPF, CA14, SAMD12, KCTD21, ABCA13, CAMKK1, CFAP100, SCARF2, ADGRL1, LIN7B, RAB29, IGFBP6, YPEL1, ALDOB, DRC8, CTSK, MED13L, DHX8, FN1, SLC25A21, PLEKHH2, SIRT4, TRARG1, ECM1, FGF11, RAB27B, GALM, TRAF5, GRB10, PFKFB4, TFAP4, FBXO30, UROC1, CTSF, IKBKB, EPB41L4B, SYN2, HIPK4, TAF7, VOPP1, FBXO32, MIMS2, LINGO4, SPATS2, DNAAF1, ESM1, SEPTIN5, SLC23A3, RET, COQ6, KLHL32, ADAMTS2, ZNRF3, GALNT13, MOGAT1, ZFHX2, DDO, PER2, FOXO6, FAM110B, TBX18, TSPAN5, ARSJ, PFKFB3, HTRA3, SLC45A4, SLC7A10, IL33R, FIGN, CCDC69, HORMAD1, TMCC3, DLG2, FBP1, PATL2, ST8SIA2, EXTL1, DYNLT2B, NUP62CL, GPX1, ABTB2, COPZ2, HMBS, IFFO2, NIM1K, ENTREP1, KPNA5, STEAP3, TPX2, CREBRF, SMYD1, XIRP1, RIMKLB, NAB2, SCN4B, GLRX, PRDM6, NOTUM, NXPH2, SLC16A3, POC1A, PLB1, AHSP, SLC16A6, NME9, CCNB3, RARG, COL20A1, AK4, RYR3, MRC2, KLK10, ITGB6, RHOU, THAP2, MYC, ARC, SERPINH1, NQO1, SHD, MRAP2, CALM2, MCHR1, TNFRSF11B, MYOD1, ESPNL, SPATS2L, FOXN2, KIN, SLN, RUNDC1, P3H4, ANKRD11, RGCC, RORC, DLG4, TRIM37, PTRHD1, ITGAV, HERC6, YJEFN3, CYYR1, GLT1D1, GALNT15, AGMO, RPN1, MRPS28, KCNK12, MLLT6, HPCAL1, CLIC3, NTN1, PRDX2, ACP4, PC, ST3GAL1, TRIM66, MB, DAPK2, CAPN5, THRSP, INTU, TP53INP1, TMEM102, SLC6A14, MEOX1, MYLK4, MSTN, WHAMM, STYXL1, ZFP57, PTPRR, RBL1, HOXC11, NTN4, CCDC6, DYNLL1, NOS2, KCTD15, ARID5B, MYLIP, ASF1B, SYPL2, SNED1, TPPP3, ADAMTS16, SIRT1, MFSD2B, KYAT1, LDLR, PITPNA, COL5A2, BNIP3, MEST, TRIM63, ZNRF1, FKBP5, ICA1, GATA5, CFAP99, LCAT, VNN1, ADCY10, IGFALS, OSGIN1, LNX1, SCARB1, ENO1, FAM53B, TPCN1, RASD1, SLC2A12, TAAR1, FABP4, VILL, KCNH2, ITGA11, FZD9, TDRP, PPP2R3A, ENOX1, ARRDC2, IGSF9B, PLAGL2, RYBP, BAK1, MELK, GPD2, CGN, SRD5A3, LSP1, AS3MT, DZANK1, ZNF219, PSAT1, SLC25A17, CILP, ADAMTS20, FAM111B, HYAL1, ABAT, PLEKHB1, SOX8, P2RX5, RGS13, PLCB1, PKP1, PARP12, ITGA10, FAAP20, PPIF, KLHDC8B, GAS7, CPXM1, TEF, TGIF1, COQ10A, RASL11A, FAM20A, MDFIC, PNMA1, SLC25A33, DHRS7B, LCP2, CD83, DUSP26, EPC2, PMEPA1, MAP3K3, GPR21, EFNA4, WNT4, GSPT2, GPX4, IPCEF1, RTL6, NPNT, PCDH7, PPM1J, CD44, BIRC5, PPM1B, MFAP3L, CIRBP, PRPS2, SMAD7, IKZF2, COQ7, OGFOD3, PAX7, CHRNA3, CENPO, PPP1R3D, SLC26A2, TMEM121, KCNG2, CCDC167, RORA, GPRASP3, FOXO3, RNF212B, PGP, ITGB1BP2, BMP1, COL11A2, RAB30, PIK3IP1, MMP17, MLF1, AIP, MFAP5, CNOT12, AMOTL2, NRCAM, MTTP, STK31, GPA33, SH3GL3, CNTN1, DCAF16, EIF4E3, ACVR1C, APBB2, DAPK1, ALDH1A1, ADIPOQ, SORBS2, TOP2A, MID1IP1, MX1, CROCC, SESN1, LHPP, IGDCC4, RNF112, GPNMB, TFRC, PSME4, SFRP4, SCN3B, ARSA, CPN2, P4HA2, DNAH7, FAM184B, CDC42EP3, SLC1A2, PPTC7, DTX4, IGSF3, SAMD11, RBM38, HTRA1, CDKL2, VSIG2, CSRNP3, ATL1, TLE2, SCIN, POLR3B, NEDD4L, FAIM2, FIG4, ENDOU, EZH2, MAL2, RIPOR3, PCP4L1, CCDC136, S100A2, TKT, ZC2HC1C, SLC9A5, CACNG7, ADAMTS3, CHRDL2, ORAI2, LONRF1, PPM1D, MANEAL, RERG, NRG4, TTLL1, SCD, CRYBG3, FNTB, UNKL, LYPD6, RNF39, ALAS1, TMEM40, LEP, TKTL1, CST6, ACTA1, IQUB, PSPH, GALNT17, UBXN11, ZBTB10, GIPC2, PM20D1, IGFBP5, TRAF3IP3, DAB1, DNER, MOB3B, GRIP2, IRAK2, ST6GALNAC5, KLF9, PDE7A, ADAMDEC1, CA11, SLC25A19, NOS1, TMED3, ANKRD6, NMRK2, DPYSL2, PIGZ, NCALD, E2F7, VCL, FAM221A, ART3, FZD4, GIGYF1, COL22A1, GOLGA7B, FYCO1, ABCD2, TM7SF2, ST6GALNAC4, TPRN, NTMT2, GNPTAB, APOM, MIEN1, PLAC9, SMOC2, MLXIPL, BCL7A, RETREG1, TGFB2, DNMT3B, SLC7A8, WBP1L, GPAT2, ZNF112, HOMER1, PPP2R2C, MXD3, MGP, CALN1, PIK3R3, SLC27A5, DDX25, PGAM2, HBP1, MCF2L, ZNF608, COL1A1, SLC25A28, RAD50, ILDR2, NFIL3, AQP7, P2RY1, ABCA7, CDH17, GRTP1, RGSL1, AGBL1, ATAD2, NPAS2, ZNF511, BDNF, SYT5, COL5A1

Column: 12917_2024_3926_MOESM4_ESM.xlsx-DECs-gene
Genes (27): NEDD4, RAPGEF1, MON2, TTN, CDC42BPA, ARHGAP10, NEB, TPM2, MMD, ANO5, DHX35, HDAC4, COPS4, XDH, BNC2, LRRC69, PPIP5K2, RPL11, FOXP1, CSNK1D, SCARB2, PCNX1, MB, ALDOA, MYBPC1, TECRL, PRKAA2
